Source: Rummagene, which extracts columns of genes from supplementary tables. Genes are given as human symbols even where the study used another organism, and not in the table's order.

Genes (24): CCL24 CCL23 CCL15 CCL5 CCL28 CCL8 CCL2 CCL14 CCL13 CCL7 CCL22 CCL19 CCL11 CCL21 CCL20 CCL16 CCL17 CCL1 CCL27 CCL26 CCL4 CCL3 CCL18 CCL25
Column: 41467_2023_39879_MOESM1_ESM.pdf-1-Chemokine; 41467_2023_39879_MOESM1_ESM.pdf-2-Chemokines; 41467_2023_39879_MOESM1_ESM.pdf-3-Chemokines; 41467_2023_39879_MOESM1_ESM.pdf-4-Chemokines; 41467_2023_39879_MOESM1_ESM.pdf-5-Chemokines; and 6 more
Caption: Class A**1**  Supplementary Information

Paper: PMC10349104
